Gene lists read by software from the paper's tables and supplementary files (Rummagene). Names were converted to human gene symbols, whatever the organism studied; row order is not kept.

Genes (20): ZG16 MX1 CRTAM SHISA5 TNFRSF17 CXCL13 TNFRSF9 SLAMF7 CXCL10 CD5L CD300E IL5RA CD27 SIGLEC1 FCRL5 PDCD1 LGALS2 ALKBH2 LAG3 TNFRSF13B
Column: 41435_2025_Article_352.nxml-Table_1-Gene_symbol

Genes (19): CD5L SLAMF7 LAG3 CXCL10 TNFRSF17 LGALS2 PDCD1 CD300E ZG16 ALKBH2 FCRL5 SIGLEC1 SHISA5 TNFRSF13B CRTAM TNFRSF9 CD27 IL5RA CXCL13
Column: 41435_2025_Article_352.nxml-Table_2-Gene_symbol

Genes (6): TNFRSF9 MX1 FCRL5 TNFRSF13B TNFRSF17 PDCD1
Column: 41435_2025_352_MOESM2_ESM.pdf-6-Gene_Experiment

Genes (11): FCRL5 TNFRSF17 LAG3 CD27 PDCD1 SHISA5 CD5L TNFRSF13B CD300E SLAMF7 SIGLEC1
Column: 41435_2025_352_MOESM2_ESM.pdf-9-Target_genes

Genes (14): PDCD1 CRTAM SIGLEC1 TNFRSF9 MX1 CD27 FCRL5 TNFRSF17 TNFRSF13B CD5L LAG3 IL5RA SLAMF7 CD300E
Column: 41435_2025_352_MOESM2_ESM.pdf-10-CD27_PDCD1

Genes (13): TNFRSF13B SIGLEC1 CXCL10 SLAMF7 TNFRSF9 CD5L PDCD1 TNFRSF17 SHISA5 LGALS2 FCRL5 CD27 CD300E
Column: 41435_2025_352_MOESM2_ESM.pdf-11-SIGLEC1

Genes (12): PDCD1 FCRL5 CXCL10 CD5L SHISA5 TNFRSF17 TNFRSF9 LAG3 CD27 CD300E TNFRSF13B IL5RA
Column: 41435_2025_352_MOESM2_ESM.pdf-12-CD5L_TNFRSF17

Genes (12): SHISA5 LGALS2 SIGLEC1 PDCD1 IL5RA CXCL10 CD5L TNFRSF17 ZG16 FCRL5 TNFRSF13B CD27
Column: 41435_2025_352_MOESM2_ESM.pdf-14-CXCL10_FCRL5_MX1

Genes (16): SIGLEC1 TNFRSF13B CD5L TNFRSF9 CD300E PDCD1 CXCL13 ALKBH2 FCRL5 CD27 LAG3 ZG16 SLAMF7 TNFRSF17 CXCL10 IL5RA
Column: 41435_2025_352_MOESM2_ESM.pdf-15-LAG3

Genes (12): TNFRSF17 TNFRSF9 ALKBH2 CD300E LAG3 CD5L MX1 FCRL5 TNFRSF13B CD27 PDCD1 SIGLEC1
Column: 41435_2025_352_MOESM2_ESM.pdf-16-ZG16

Genes (12): TNFRSF9 SIGLEC1 TNFRSF13B CD5L LAG3 CD300E CD27 SLAMF7 IL5RA FCRL5 CXCL13 PDCD1
Column: 41435_2025_352_MOESM2_ESM.pdf-18-SIGLEC1

Paper: PMC12527927
